Paper: PMC12414271
Gene lists read by software from the paper's tables and supplementary files (Rummagene). Names were converted to human gene symbols, whatever the organism studied; row order is not kept.

Column: main.nxml-Table_1-LWH_vs_HWH
Genes (9): ANTKMT, MKI67, NKD1, PLCH1, PTPRE, SMOX, SYT1, SYTL5, TMEM45A

Column: main.nxml-Table_1-LWH_vs_MWH
Genes (8): CERS6, CLRN2, CYP1A2, EPHX3, PHLDA1, SIDT1, SYTL5, TRAIP

Column: main.nxml-Table_1-MWH_vs_HWH
Genes (8): EPB41L1, FAM81A, GNAT3, MKI67, OSCP1, PTPRE, RHOV, ZFPM2

Column: main.nxml-Table_2-LWH_vs_HWH
Genes (8): LHX2, MANSC1, PLSCR1, PLSCR5, SLC5A7, TMEM255B, USH1C, VRTN

Column: main.nxml-Table_2-LWH_vs_MWH
Genes (9): CFAP20DC, GALT, HPGDS, PLSCR1, PLSCR5, SAMD9L, TMEM255B, TTC12, ZFPM2

Column: main.nxml-Table_2-MWH_vs_HWH
Genes (8): PARVA, POU3F4, PTPN13, RASSF6, RNF217, RXRA, TM4SF4, USH1C

Column: mmc2.xlsx-DEGs_LH-Gene
Genes (196): AAGAB, ADAMDEC1, AFP, AHCY, ALB, ANKRD27, ANTKMT, ANXA6, ARFGEF3, ARL5B, ARSJ, ART4, ASAH2, ASPM, BARHL1, BAZ2B, BCKDK, C11orf97, C12orf57, CABIN1, CACNB4, CASTOR2, CCDC180, CCDC50, CCDC71, CD28, CD4, CD59, CDA, CDCA7L, CEP41, CEP63, CFAP57, CHST2, CISD3, CKB, CLRN2, CMAS, CMSS1, COL17A1, CRIP1, CRPPA, CRYZ, CYP3A4, DHCR7, DMAP1, DNAAF5, DNAH10, DNAI1, DOK4, DTD2, DYSF, DZIP1, EHHADH, EOGT, EPHB1, ERC2, ERICH3, ETNPPL, FAHD2A, FARP2, FAT2, FBXO7, FGFR2, GAB1, GBP7, GNA12, GNAT3, GNRH1, GRAPL, GSDMA, GSTM2, GSTT1, HEMGN, HLF, HOPX, HORMAD2, HSPB9, HTR4, HYDIN, IFT46, IGLL1, IHH, IL20RA, IL9R, ISM1, IVD, JAZF1, JHY, KIF16B, KLHL4, KNL1, KRT6A, KY, LAMB4, LAMP3, LAP3, LDAH, LHX2, LRRCC1, LRRN2, LSM10, LSS, MANSC1, MAT1A, MCHR1, MEIKIN, MKI67, MORC1, MPZL2, MRM2, MTX3, MZT1, NKD1, NLRC3, NOTUM, NPM2, NUSAP1, PABIR3, PALMD, PAX2, PDCL3, PDK4, PEX16, PIGQ, PLCH1, PLOD2, PLPP7, PLSCR1, PLSCR5, POU1F1, PPP1R36, PSME1, PTK7, PTPRE, PTTG2, RAB11FIP1, RAB28, RARS2, RASSF6, RHAG, RNF213, RXFP1, SBK2, SDK2, SEC63, SETDB2, SHISAL2A, SLC16A1, SLC16A10, SLC22A4, SLC25A10, SLC5A7, SLC7A13, SMCO3, SMOX, SNAPC3, SOX5, SS18L1, STK31, STMN1, STOX1, SYN3, SYNJ2, SYT1, SYTL5, TANC1, TARP, TBCEL, THBD, THBS1, TLR2, TMEM132D, TMEM147, TMEM156, TMEM237, TMEM255B, TMEM266, TMEM41A, TMEM45A, TMEM63A, TMEM67, TNNI3K, TOM1, TPPP, TRIM32, TUBE1, TWF1, UACA, UBXN10, USH1C, VRTN, ZFHX3, ZNF438, ZNF512B, ZNF606

Column: mmc3.xlsx-DEGs_LM-genes
Genes (129): AASDH, ACSBG1, ADD2, AFMID, AKAP9, ANGPTL6, ASAH2, ASPM, ATPSCKMT, BAZ2B, BDP1, C22orf23, CACNB4, CALR3, CASTOR2, CCBE1, CCDC40, CCNB1, CD34, CD36, CERS6, CFAP20DC, CFAP57, CHST12, CISD3, CLRN2, CMPK2, CMSS1, CMTR1, COL17A1, COL5A2, COL8A1, CORO2B, CRACD, CSGALNACT1, CYP1A2, DHX29, DNAAF5, DNAI1, DNAJC1, EPHX3, EPSTI1, FADS2, FAHD2A, FRRS1, FYCO1, GALT, GPR37L1, GSDMA, GTF2E1, HAUS1, HBZ, HEMGN, HK2, HORMAD2, HPGDS, HYDIN, IDNK, IFI35, IFI6, IFIH1, IFIT5, IFT46, INO80B, ISM1, KATNIP, LRRC9, LRRCC1, MAP3K20, MAP3K7CL, MAPK15, MOV10, MYO1E, NUSAP1, OASL, OTOGL, PALMD, PARVA, PAX2, PCYOX1, PHLDA1, PIGY, PLSCR1, PLSCR5, PRICKLE2, PXMP4, RAD9B, RFK, RHAG, RNF213, RNF217, RP9, RSAD1, RSAD2, RXFP1, RXRA, SAMD9L, SCARF1, SCLT1, SDCCAG8, SIDT1, SLC16A10, SLC22A4, SLC7A13, SLF2, SMIM20, STOX1, SYTL5, TBC1D2, TBXT, TCAIM, TLR3, TMEM106C, TMEM255B, TMEM63A, TPGS2, TRAIP, TRIM25, TTC12, TWSG1, UBE2L6, UBXN10, XAF1, ZC3HAV1, ZFHX3, ZFPM2, ZFYVE28, ZNF438, ZNFX1
